Paper: PMC8082087
Gene lists read by software from the paper's tables and supplementary files (Rummagene). Names were converted to human gene symbols, whatever the organism studied; row order is not kept.

Column: main.nxml--Gene
Caption: we identified nine InDel- and five SNP-neoepitope candidates (Figure 3A and Tables 1 and **2**)  Overview of identified SNP neoepitopesCHMP7NR1D1PCMT1RBBP7RGP1
Genes (5): NR1D1, PCMT1, RBBP7, CHMP7, RGP1
